Paper: PMC6126621
Gene lists read by software from the paper's tables and supplementary files (Rummagene). Names were converted to human gene symbols, whatever the organism studied; row order is not kept.

Column: v1.xml-Table_1-Target
Genes (5): IL2, ATP5MK, TNKS, CA9, MAPK14
